Gene lists read by software from the paper's tables and supplementary files (Rummagene). Names were converted to human gene symbols, whatever the organism studied; row order is not kept.

Genes (12): STK11 PIK3CA FLT3 PDGFRA KIT NF2 KRAS FGFR1 BRAF EGFR BRCA2 CCND1
Column: fonc-11-659113.nxml--Alteration
Caption: of the 15 most common gene alterations found in >10 patients is shown in **Table 4**  Prevalence of actionable alterations among 1,000 patients studiedKRASPIK3CABRAFTMBERBB2/HER2STK11EGFRPDL-1FGFR1FLT3CCND1BRCA2NF2KITPDGFRA

Paper: PMC8447871
